Paper: PMC6352405 (part 2 of 2)
Gene lists read by software from the paper's tables and supplementary files (Rummagene). Names were converted to human gene symbols, whatever the organism studied; row order is not kept.

Column: annrheumdis-2018-213882supp008.xlsx-Sheet1-GeneNames
Genes (2081): PDZD2, TPBG, PKP1, COL9A2, PCSK1, RHBDL3, ITSN1, PRKACB, ICAM1, PLXND1, CES2, ADAMTS13, SLC39A14, F11R, SMAD3, VMA22, GPR88, CCDC74B, CEP72, DLX5, ZFP36L2, PGM1, BTN3A1, MT1F, IPO5, ATP6V0E1, ZNF114, WSCD2, KRT17, MPP7, NR1D1, FSTL1, SH3BP1, SHF, CEP152, RTL5, CDKN3, TMTC1, TGFBR1, SKIL, SQLE, CFB, ELOVL4, LYPD3, SLC12A6, SLC7A2, KCND1, ORMDL2, SPAAR, FBLN1, PCDHB5, MACROH2A2, NFRKB, TIMELESS, SERTAD4, PANX2, ARHGAP9, PON3, MYH7B, KIF12, RIMS2, GTF3A, C3, UROC1, PITPNM3, SEMA4G, F5, NCF2, GBP3, CHD1L, KIF5A, DKKL1, PALM, SLC6A6, SEMA4D, ZDHHC2, SEC61A1, SLC16A9, PTTG1, HYAL1, PTTG1IP, FBXL7, ROR1, STMP1, GPRASP2, COL9A1, PDE8B, SEPTIN5, ACOT7, MSX2, TRANK1, LRRC8B, STEAP4, SLC1A1, OSTM1, BEX5, CHAD, BMPER, TFDP2, ATP8A1, DUSP10, ABR, OSBPL3, EPB41L1, CHST14, SMARCD2, CARS1, APOL6, SLC41A3, IPPK, PDE8A, KHDC4, SIGLEC1, EVX1, CHD3, FAM20A, SDK2, DHCR24, SLC20A1, TMEM176B, CRY1, AADAT, NOVA1, TMEM45A, VPS13A, GLI1, ENTPD4, UCMA, HOXA10, CCND2, ENPP2, LGI4, RNF125, TSEN15, LUM, NRCAM, SAV1, ABCA9, FSTL3, PLAUR, TXNIP, SEC11C, PLAAT3, C4A, MAP9, TRPC4AP, GPC5, ESPL1, CIZ1, TACC1, ZNF474, ASB16, BCAR3, BECN1, FBXO7, MYO6, HOXB2, ARG2, LDOC1, TMED4, TMEM185A, PTGER3, THBS4, ATOSB, TMEM201, TTL, PEBP4, MTCH2, LDHD, STEAP3, PRKCA, SCNN1A, GALNT16, IGSF8, ITGB1BP1, HINT3, BLOC1S2, ARF6, BHLHE40, CFH, KALRN, XPC, NAAA, MSANTD3, DGKI, MALT1, FBLN7, CENPK, CD7, KIF4A, SLC22A4, PLCD3, ZFTA, CMIP, HSPB8, ASNS, LPCAT2, GBP4, RABIF, ADCYAP1R1, FKBP11, HUS1, FAM234B, RAB3IL1, AK8, SGIP1, C8orf89, EPHB3, CDAN1, IWS1, ANLN, RIN1, COBL, BEX2, FGF18, TNFAIP6, AKAP13, FDPS, MCOLN3, NIPAL3, ARSB, GALNT7, VANGL1, SMOC1, SERPINE1, ZFYVE28, SVEP1, ANKRD27, MGP, LAMB3, SOX11, SMURF1, BAG2, PLP2, RNF212, DYSF, GTF2IRD2B, AOC3, PNP, GLI2, IMPG2, DBNDD1, PITX1, ACKR2, PARM1, TRIB2, SH2B1, PLEKHA2, CYP4F11, B4GALT2, GSTZ1, UBAC2, FNBP1, PROCR, ADAM11, MYO10, STPG3, RDH10, TNP1, VSIG2, LOXL2, TMT1A, SPTLC2, GALNT12, RABL2A, FCGRT, ASPM, TMEM43, SESN3, DOCK9, UST, DSG3, NEO1, BHLHE22, GASK1B, UBE2S, MAGI3, CMYA5, DNM1, SLC38A5, ZBED3, POPDC1, ABI3BP, PI4KB, EVA1A, SGSH, TMOD1, NPTXR, SSBP2, FAM167B, GORASP1, DCAKD, MRNIP, S100A10, ATP6AP2, FKBP5, DIPK1B, TBC1D20, LSP1, TNFRSF21, HUNK, MANSC1, CDC42EP4, SF3A1, NHLRC4, SQOR, CPVL, EFNB3, RFX2, TMEM42, ADARB2, PDZRN4, CIMIP2C, FGF14, TLE4, ULBP2, PID1, SNCG, SEL1L, NPC1L1, ADAMTS14, LMO3, PLAAT4, UPK1B, GAB1, NLGN4X, CHDH, SNX10, CXCL14, TMEM200A, HBA2, ACBD4, POPDC3, ADAMTSL4, CCDC85A, ST8SIA1, POLDIP3, CDKN2B, CD14, RPS6KA2, LRRTM2, APOD, PCBP1, FNDC3B, BCAM, SACK1G, INPP4B, OGN, NOCT, SARDH, PHC2, MYH14, TRAFD1, BOK, ZDHHC13, YWHAG, SLC2A5, ROR2, IL31RA, APLN, STAT5B, TENM3, EIF2D, SLC22A23, CD74, CHD9, ALDH1L2, GYG2, AGPAT4, LRRFIP2, TESK2, SERHL2, FZD10, APEH, ASAP2, SLC22A5, MIF, FCGBP, AKR1C2, FLG, ILDR2, FADS2, TMEM164, NR2F1, AXIN2, MORC4, N4BP3, PRKCH, SPECC1, NGF, SLC44A2, AKAP1, VHL, EXTL1, MAGED1, L3MBTL4, STK24, PACSIN1, TMEM25, FGFR2, SORCS2, LRP5, HK1, FIBIN, HS6ST3, CD109, VIT, CHST3, ATP1B2, RFLNB, PPP4R4, MXD4, DCLK1, NUDT15, PNRC1, HLA-B, NAP1L2, TSC22D1, PHF12, ZNF185, RFLNA, MYO5B, NMI, PRKG1, GSE1, SLC16A7, SLC27A2, MTSS1, TRPV1, S100A4, KRABD3, PPP3CC, XPO6, TSKU, PGAM1, BLTP2, CTPS1, TRIM4, RPS10, ADPRH, TNFRSF11B, HESX1, PCBD2, NFAM1, SYT11, RARB, UQCC2, CNTNAP1, ARHGEF26, MYO3A, MAP1B, GPAT4, UNC5C, GAS6, ADGRV1, GEN1, SLC6A16, MICA, C11orf71, SFXN2, STAT6, CRTAC1, PREX1, FXYD6, ADPRHL1, RAI14, SLC4A11, CYP27B1, EPHB4, TAPBPL, TSPYL1, NFIL3, AGPAT5, SYT17, RAD51D, RALGDS, VKORC1L1, PTPRE, FBXO24, CDYL2, SLC24A1, NRG2, RTCA, CYP8B1, IRS1, ST3GAL6, HMMR, RPS6KA3, S1PR2, LTO1, TOP2A, ZNF397, ARHGAP29, TAGLN2, NOS2, COL27A1, PRMT5, GATM, RIPK2, H2AC12, HES6, TSHZ1, AKR1C1, VWC2, CHRD, AFF2, IL17RB, DPY19L2, TRPS1, TRIM27, CPXM2, SLC43A1, ANGPTL4, KIF23, CMBL, KCNH1, PDE4D, CLDN15, CEP55, MICAL2, ZNF324B, RPN1, AACS, NAV1, CNIH1, RND1, DIRAS1, OBSL1, CDON, IGFBP7, COL7A1, GPR135, AREL1, ADD3, TIAM2, SNX18, SLC7A1, ACADL, ADAP2, DNAJB11, ZDHHC9, SHMT1, FGL2, ANXA6, THSD7A, QRICH2, ADAMTS6, FCGR2C, FGF2, FZD9, KLF3, ZNF622, ADAMTS1, TLR3, FUCA1, TMTC2, ZBED8, SH3KBP1, NEK11, TUSC3, FOLR2, PRKRA, HOXA1, LDHA, CLVS2, MSLN, LIF, ETS2, CENPF, ALS2CL, BUB1, FBXW11, SRRM1, CA5B, NUDCD3, TMEM8B, PARD6G, CEP68, OCIAD2, CARD6, COL12A1, TYRO3, KCNS1, CORO2B, CDK5, WIPF3, CDHR4, FAM110D, AMD1, IBTK, CRIM1, ITGA5, DENND2D, CDC45, C22orf39, EPHB6, SERPINE2, SYT13, HLA-C, EDEM2, NRTN, CDC20, TBCB, PLEKHO2, CAPN6, TTC34, C1QTNF3, ELMO1, POSTN, LRIG1, EML3, DPYSL2, DENND2B, C17orf107, PTGS1, LBX2, ERFE, CCL20, TRIM36, SUSD1, HOXA3, COLGALT2, ATP1B1, REM1, GNAQ, GJA5, ARFGEF3, OSTC, CES3, ILKAP, PTPRZ1, CNIH4, DHX58, MAP7, BUB3, PON2, PLAT, PXDN, SIGMAR1, INS-IGF2, P3H2, LYVE1, SEMA4B, CHKA, TRABD2B, BTN3A2, GNAI1, TTK, XPR1, MMP28, WNT9A, ARHGEF2, ENOX1, CYP27A1, FXYD3, GGTA1, EOLA1, GRIA2, CBX8, SRPRA, EGFR, PCDH1, SLC50A1, FOSL2, AP2A2, FER1L5, UGGT1, BMP1, ZNF665, MINDY1, SLC43A3, NHERF1, HIP1R, CPM, SNX7, PRDM11, MUC12, FAM149A, PTGER1, RAB3IP, LDLRAD4, OSBPL10, TM4SF1, HHIPL2, FYRD1, DOC2B, RTN2, BDNF, UGP2, SCN2B, MPPED2, PMP22, HOXA5, TCF7L1, HMGA2, GPRC5B, ZNF594, RARRES1, ATP6V0A4, MYOM3, MOXD1, ADGRL2, SETBP1, PCDHB7, CNN2, PFKP, TSPYL5, SLC43A2, FAM53B, FAP, RTN4, FOXF1, NAPG, PTK2, CCDC152, CACHD1, XKR5, CCDC71, SPATA6, ZFHX2, C1S, LRRFIP1, WDR1, KIF20A, SKA1, HEBP1, STK38L, MDGA1, OBSCN, ABRACL, AGAP3, SDC2, GAREM1, AUP1, AFAP1L1, KIFC3, GGH, AMOTL1, B3GNT5, KIAA0040, ADAMTS5, ZCCHC3, CHL1, ZNF843, BPGM, PACSIN2, MED29, BEX3, MARCHF2, ZNF516, BACH2, EEPD1, KCNMB4, ADAT1, ADIPOR1, FAM180B, HTR2A, ACAN, ASIP, PAPSS2, MYO19, COL5A1, MAPK8, MNS1, MFSD6, BEND7, TGFBI, RHOJ, COLEC12, ZFP36L1, DUSP14, COQ10B, KLHL25, MPV17L, GLP2R, TMEM59L, SLC15A3, DCAF4, C1RL, ZNF367, CYGB, PLEKHB1, DVL2, CALM3, PPP2R5A, NOTCH3, PINLYP, KDM7A, IL34, EGLN3, MTHFR, MAF, OPTC, PLD1, CRB1, HSD3B7, PLCB4, ENPP1, TNS2, GRINA, BZW2, PRRG4, ICA1L, ATP6V0A2, ERICH3, PCSK9, MINPP1, TIPE3, PIK3AP1, VSIG10, CD151, ALPK2, USP2, ZNF469, NRP2, GDF10, BLTP3B, WNT11, PKIG, MDFI, DNAH5, FGD4, CDT1, EPYC, TPP1, DSC3, ZBTB21, PLCG1, COG1, MYO5C, BAIAP2L1, P4HA3, DHRS3, SLC24A3, GJA1, GEMIN4, MINDY4, PPP1R1C, THRA, NKAPL, CLIC3, LRATD2, RERG, FBXO25, ISM2, RAB38, COL6A1, ZNF641, SWAP70, C3orf52, MAFB, CYSLTR1, HSD17B14, MRPL33, KCNN4, SLC35E4, GTSE1, BZW1, TPD52L1, NNAT, HIF3A, DCC, DIAPH3, LSM1, CRACD, SMIM5, PLAC9, TNFRSF14, FOXRED2, CD40, NMNAT3, OSTF1, GLRX3, PIEZO2, KNDC1, PIPOX, ERGIC1, LINGO1, RCAN1, TSPOAP1, TRO, SGMS1, HLA-A, ADHFE1, PCDHB12, FUT4, ECHDC3, ADM2, EPAS1, TMEM54, ERBB4, CCDC32, CDH19, TREM1, RIMS1, TGFA, KLRD1, MAP3K2, HOXA11, KLLN, RASSF4, ITM2A, TMEM63C, HOXC10, LOXL3, LRRC8E, C1QB, DSP, IP6K2, BMAL2, PCDHB16, B3GNT2, KCNK5, SORL1, SULT1C4, NPTN, FAM78B, RGCC, PC, TGFBR3, ROM1, WDR6, DHRS13, MPP3, TRPV2, TBC1D4, CYP11A1, WNT7B, FGD6, PDE7B, BPHL, ABHD2, PDGFC, TIMP3, TLR6, TRIOBP, EIF4G1, DHDDS, DDX27, KIT, ETNPPL, WIF1, RXRA, MYOC, CAPS, GDF6, CDC42EP3, SERPINA3, ADAM12, ZNF385B, AOC2, UCN2, IFI16, PLEKHB2, PRDM16, NECTIN4, SCPEP1, P2RY6, ZNF70, KDM3A, RNF185, RHOBTB3, GMNN, ANOS1, MRC1, PRSS50, CHIC2, PLEKHA7, MRPL17, PERP, LIMD1, DLG1, TEAD2, TSPAN2, GPC6, LRP12, ST6GALNAC5, MYZAP, AMMECR1L, ARHGAP11A, SCX, LURAP1L, OTULIN, LYPD5, CITED4, SLC26A6, P2RX6, CD8B2, UAP1L1, PLA2G4A, GPRIN3, FHDC1, HMGCR, NBAS, NRP1, NT5E, GEM, SMIM32, AQP6, NRIP3, COL19A1, HTRA2, COMP, TNFSF13, ZNF438, ATRNL1, OMD, SLC16A5, ENDOV, RRP12, RABGGTB, S100A3, SINHCAF, TNFRSF4, DHCR7, PDGFA, RRAGA, CDC6, STX16, GLIS3, FDFT1, PCDHB14, CPT1C, SRPX2, TMEM151A, TBC1D9, CALB2, TCFL5, GAN, GRIK5, DAPK2, STX1B, ITGB5, PDE3B, S100A6, TMEM154, FRMD4B, TLE6, FZD1, ETV4, SATB1, GRK3, DST, TFAP4, C10orf105, ZMIZ1, PPP3CA, SLCO2A1, EMP1, EPS8, RCAN2, LRIG3, KCNK17, KCNT2, LPCAT3, CACUL1, KAT2B, ACVR1, LRRC1, YIF1A, SLC46A1, BMP6, IGSF3, PLPP3, SLC29A1, SMAD7, PRX, MAMLD1, IL11RA, KLHL2, PATZ1, CDK5RAP2, TCEAL6, CYP39A1, TMEM37, PDLIM7, PTPRS, GPT2, DLG3, PRPF6, ANXA8L1, SLC7A8, IGFBP3, ANKLE2, ZNF263, RETREG1, GINS3, HTRA4, ING2, ULBP1, MYOZ3, NSMCE3, HBA1, MPZL3, GALNT10, CRYAB, SPP1, GRIN2C, POLR2L, LIMCH1, TRIM29, CHMP7, RPH3AL, ASPN, PTPN22, ID2, GDE1, RELL2, TLE2, CAMKK1, GRB10, EIF4E2, ARAP2, CACNA1C, ZNF135, SLC16A3, GPM6A, ZNF365, SLC13A3, MMP3, THBS1, GPSM2, MX1, NIM1K, RASL12, CDHR1, ARL4A, CHST13, CYP4X1, TCEAL2, TMEM204, LRP4, UHRF1, KATNAL1, NCAPG, RAB23, KCND3, PLCG2, ERVMER34-1, CITED2, NOTUM, SPC24, RCOR2, DAAM2, HOMER2, CMTM5, SHROOM4, IGFBP1, CACNA1E, RGS4, LRRC34, TNFSF10, EDEM1, LIMA1, MAB21L2, IQCK, PHYHD1, CYP4V2, DUSP15, TMPRSS4, ITPR1, PXYLP1, RAB29, NFATC2, NEDD9, COL15A1, TMEM63B, ZSWIM1, PDE7A, GPX8, MTHFD1L, PCDHB9, MED28, LAYN, ZNF853, OTUD7A, ITPRID2, CTTN, ZMYM3, RNF43, AKR1B1, SLC16A10, CD55, TM7SF3, PAPPA, BIRC7, CCPG1, ZFP64, GLUD1, INHBA, DGKD, CEP15, SEMA4F, FMN1, PSAT1, TMEM65, PSMD1, CNKSR3, SLC14A1, CD79B, EPHX1, CACNA1A, CYP4F12, TNFRSF12A, FAT3, PPP1R1B, FHL2, COL16A1, FMOD, AMIGO1, INTS3, SHISAL2B, GFPT2, DSTN, ABCD2, SPSB1, TFG, UBE2Q2, SPATA9, ZFP36, ALDH5A1, PHKG2, FZD6, SMOX, NME4, SLC22A11, PLCD4, SLC2A1, INMT, PGR, IGFBP4, TOB2, GID8, IVD, USH1C, ZNF648, CYB5R2, PPL, COXFA4L3, SNAI2, TRIM9, SAA1, PSD4, ACOT9, PARP2, PHKG1, CHADL, WNK4, ADTRP, ADCY4, PAX1, CHP1, CNTFR, NFIA, PDP2, TMPO, POLR2B, SREK1IP1, RASA3, VSIG4, WIPI1, IQCE, ABLIM3, MED9, PKN3, NTRK3, RDH11, RAI1, RAB40B, SPSB4, CRTAP, PRR29, TSC22D3, B3GALNT1, SRGAP1, TESC, NUSAP1, CAMK2G, TMEM117, PIM1, CERS1, SYBU, OPLAH, FAM86B1, ISLR2, MFAP2, IFITM1, IGDCC4, DKK1, CYP27C1, R3HDML, CDNF, DUSP18, SNX30, CTTNBP2, DIDO1, SGSM1, SERPING1, KLF15, LSAMP, CD24, TAF13, EPRS1, KIF26A, LARP6, MYORG, TRAF4, CDK8, TRIM69, ANO1, COL6A3, PTPRU, CDO1, CDA, DNAI1, BPNT2, PALMD, SSBP3, CLU, PIK3R1, CXCL16, TARS1, PCTP, SLC2A6, TTC38, CES1, CUX1, PAAF1, NXNL2, ADGRG2, DUSP5, AVIL, GLRB, NOL4L, MT1H, STX1A, CAMK2A, GGT1, NDNF, HM13, SPOCK3, EML1, ARSI, CCZ1, ATP6V0B, LRRC8C, CLSTN2, RNF152, FOXC1, TFPI2, KRT16, PTPN3, CYP4F22, MSMO1, TUB, PRLR, BRCA2, BFSP1, SNX1, ZNF740, FTL, PHLDB3, PEG10, ENHO, SLC26A4, GALNT13, MTURN, WNT5B, ARHGEF17, CBX7, MAOB, WNT16, ACP6, FGFR3, VWDE, TOM1L1, MTMR7, MANF, SARAF, SPTLC3, BCL6, C1GALT1, AGPS, CSF1R, TBX4, FNIP2, RPS6KA5, H4C3, C4BPA, PTGR3, CSMD1, MAPK11, CDK1, H6PD, POLR3A, COQ8A, MAPKAPK3, MYCBPAP, YJEFN3, LHFPL2, AMTN, PHTF1, NPTX2, FN3KRP, DMKN, TMC7, SLC5A9, TOR1AIP2, MYD88, SLC9B2, WNT10B, FARP1, EYA4, APOL3, DGKA, ADORA1, TIMMDC1, HNMT, SLC39A11, CISH, AJAP1, PRDM1, PTGES, UAP1, STC2, PLAAT5, SCUBE1, HYOU1, SCUBE2, GRAMD2B, DESI2, SERINC2, ATF6B, HTRA3, FAXDC2, DDHD1, CD4, CORO1C, SYN3, RASGEF1B, MLLT6, VGLL4, TTC9, PAQR8, ST3GAL1, ITGBL1, STK39, DTL, PRKAR2B, KDELR2, SH3RF2, SERPINB9, LEPROTL1, KCNA2, SIRAL2, DIXDC1, KCNQ5, THY1, GRIP1, ATOH8, ATG9A, CXorf38, HS3ST1, SRPK3, SPINT2, CD58, C3orf70, PRKACA, PTGS2, USP47, PGM2L1, MYLK, PTEN, MTMR2, RHNO1, SMURF2, VCAN, DLGAP3, SFXN5, KITLG, SLC7A5, ISM1, CCDC120, ARHGEF16, XKR8, OSBPL1A, ADAMTS17, SLC26A2, NELL1, ODAM, PGAM4, SSTR2, TNFRSF10D, CDC50B, TMEM80, RGMA, IGF1, APOL2, CAMK2N2, IER5L, JAM2, VCL, SLC9D1, GRIK2, CKAP2L, ARHGAP21, SMO, APLP1, HDAC9, WWOX, SOX15, TTLL7, BIRC2, COL25A1, ARHGEF3, PCSK5, GDF7, MARK3, ENTPD7, ANK3, NLGN1, TBX3, TJP1, CDK6, DACT3, ITGAV, SURF4, ALDH1L1, FBXO6, ADSS2, VMO1, PDK2, KBTBD11, VDR, PJA1, JCAD, ADRA2C, NINJ1, SPRED2, TBL1X, FLVCR2, SLC6A9, PHACTR2, BEND5, STMN1, DMBT1, SLC2A12, THBS3, GNA13, STARD4, TPI1, ITGA3, SCARF2, MAP1LC3B, TMEM47, SYNGR1, CFAP221, RRM2, HTRA1, TMEM26, AJUBA, MPPED1, LIPC, RELL1, SIPA1L2, PPP2R3A, STK32B, GIMAP2, NXPE4, PPP1R13B, IER3, MRAP2, ACSF2, MORN4, RPS6KA1, GDI1, PLD3, PSD3, KREMEN1, CYS1, CBLB, KIF13B, PAMR1, SCD, EVI5, MT1G, BEST4, MSRB1, TIMM22, HHIPL1, HHAT, MEX3A, ALDH7A1, CACNA2D2, SRPRB, ERICH2, PLEKHA1, EZR, CKB, TCF7L2, CCDC87, DNMBP, SLC40A1, DNAJC12, JADE1, C1orf198, MERTK, BBS12, SCIN, SORT1, C11orf24, ARHGEF4, CLIC6, VGLL3, SGK1, PPP1R14C, RELN, ZNF267, HMGA1, PPARG, BHLHE41, MCUB, BIRC5, MMS22L, SH3BP4, AEN, MTX1, OSBPL6, KIF3B, KLF9, HBB, KIF1A, SLC30A5, RARRES2, ELOVL1, NMT2, ITGB4, MKI67, TCEA3, ARHGEF37, YKT6, PRIMA1, SPINT1, RNF128, FST, ERGIC3, RNF19B, GPR158, H2BC11, DSG2, PDZK1IP1, AKT3, PRR3, SMOC2, DENND2C, WNK2, PCNA, MON1A, BTN3A3, CPAMD8, RFTN2, MCM4, RIPK4, FCMR, SEMA3C, FRZB, FOXO1, FAM163A, DUSP4, MSL3, C2orf72, LINGO4, FITM2, ARAP3, STK32A, GALNT15, CCDC6, OPHN1, EFL1, ALX4, OLFM1, SLCO2B1, GABARAPL1, ZNF385C, PDK3, ABCC8, GREM1, FGF1, EFNB1, SHISA3, H2AZ1, KLF17, NKX2-5, TP53, TRIM52, FYB1, POMT2, FGFR4, RORC, CAV1, CDH6, DRC1, TCEAL5, MPI, UPP1, ELOVL5, MFSD2A, STON2, AR, WHAMM, NIPAL2, PLK3, TNNI2, FAM89B, RGL1, PPP1R3E, MAFK, COL4A5, ENDOD1, SELENOP, HEY2, PPM1J, RPL39L, INPP5A, HHIP, DSC2, EFHD1, ATP5F1E, BMP3, RTL10, SCN4A, CATSPERT, STAC2, PCDHB6, TCTA, CRYL1, GPX3, PABIR3, DUSP2, IRS2, GPR27, SCN4B, MAP3K5, CRISPLD1, TIGD1, DNPEP, ANKRD44, MYO7A, AQP7, TM6SF1, UQCRQ, PTPRD, GRIK3, TSPYL4, DENND3, FXYD1, SELENOK, USP13, CLDN23, GSTM5, CCND1, KLHDC4, PRR16, ABCA13, SNTB1, SUFU, CTNNA1, CRACDL, PARP10, TES, FERMT2, GPRC5A, DERL1, RETREG2, TMEM165, PRDX1, GAS1, MXRA5, MTSS2, BOC, MKNK2, ZPR1, NDRG2, LANCL3, TNFRSF19, CFHR1, IARS1, IL11, FAM167A, MYBL2, TMEM192, TEX22, SYNE3, C1QC, S100A2, RHPN2, PTPRJ, GPSM1, DDIT4, BMPR1B, UQCRC1, FCGR2A, BCL2L1, ISG20, MATN4, ATP1B3, CYTL1, RASAL2, KCNK15, CLXN, ITPR3, RNF40, USP43, MAN1C1, DKK3, RUNX1T1, CSGALNACT1, CCDC80, ESR1, SOX13, LAMTOR2, MID2, MIEN1, CCN5, HELLS, SCARA3, SPTSSB, NTHL1, SHC4, PLOD2, SLC29A3, CALU, NFYC, ACSS1, TMEM98, TUBB2B, MEIOSIN, CCNE1, GASK1A, DIRAS3, KIF21A, PELI1, ZNF703, RIMBP2, MYH10, EDIL3, GNPNAT1, TLE5, NPR3, APBB2, RNF150, DLG2, TMEM100, MAP7D3, SEPTIN4, PCOLCE2, SELENOS, TNS3, EVL, PRPSAP1, HLA-E, ID3, DNAJC6, NRIP2, EXOC7, LAMC2, SEMA3D, TAB1, FMO2, NCMAP, UGDH, BATF2, HR, MFHAS1, DEFB1, NUDT11, SIDT2, RAD51AP2, BACH1, HYKK, AK1, MISO1, ACSL5, FOSL1, SORBS1, TIAM1, MSN, MEI1, TPX2, SELENOI, RASD1, NOG, PIMREG, GADD45B, AZIN2, ANKH, TSC22D4, MSI2, FOXM1, MYO9B, ROBO2, COL14A1, AQP3, CLCF1, PALD1, CENPV, SLC14A2, MCM10, FOXO6, GBP1, NUF2, IVNS1ABP, TNFSF11, PRSS23, TACSTD2, MACO1, KNL1, ADGRG1, HDAC11, ATP1A1, WWP2, DCT, CDH10, PHLDA2, CD63, SGMS2, LMAN1, FN3K, RPGR, LPIN2, ZSCAN21, KY, ADCY3, SLC30A1, PITRM1, ADAMTS2, TBC1D22B, MOCS1, ABHD4, TNR, RUNX3, KPNA7, IFIH1, MACROH2A1, ERO1A, SHISA9, PDLIM1, IQGAP3, COL26A1, BTBD16, C17orf113, ASIC1, GGA2, MXRA7, SYTL4, SLC1A5, COX17, SUSD3, S1PR3, DNAJC22, ZNF862, SPRED3, PCOLCE, VAT1, PIR, CDC42EP2, ACKR3, ALDH3B1, CALCOCO1, H2BC5, CENPP, PLEKHG1, EPHX2, LRFN5, FOCAD, TRAF1, VSTM4, CDS1, PVR, GABARAPL2, SORBS2, PTPRK, GHR, MGAT4A, PUM3, FAM114A1, CYP1B1, XPNPEP1, LOXL4, FAM171A2, COCH, PLBD2, SEZ6L2, SSR3, NTF3, PAQR9, SLC41A2, TCN2, MEDAG, DOK1, TLCD2, ZNF519, RAB15, SLPI, CLMN, DYNC1I1, PLXNA2, FN1, C4B, FBXO33, SLITRK4, SMYD5, HERC5, HMGCLL1, CHRDL2, CEBPG, TNC, RSL1D1, BAMBI, RASGEF1A, PCDHB4, C2CD4D, PRKX, HLA-DMB, SPTBN5, GFRA2, MMGT1, KCNK1, CISD2, ANKRD28, FZD4, RBM44, ABCA4, SQSTM1, SDC3, SHCBP1, CHST6, AGTR1, SYT4, HIVEP1, C2CD2, CRTC3, DTX4, AGFG2, DEPDC1, SYN1, CFHR3, FLOT2, ADD1, DNER, PREX2, PHF1, CCN4, COL11A2, RIPK3, FZD5, DAW1, IRGQ, UNKL, RSPO3, FGF13, TMEM176A, ADSS1, CHI3L1, E2F1, UBASH3B, MSR1, RALGAPA2, ANXA8, DACT1, TMED2, DOCK5, GIPR, APOL1, BOLA3, SLC35B1, CRLF1, ZDHHC14, CYFIP2, PREP, MXD1

Column: annrheumdis-2018-213882supp012.xlsx-Sheet1-Genes
Genes (17): VEGFA, IGFBP5, INPP5D, TGFB1, SOX9, ACVR2B, CEBPB, BCL2, GDF5, MMP13, SMAD2, IL1B, SIRT1, CHRDL1, ADAMTS5, SMAD4, COL2A1

Column: annrheumdis-2018-213882supp009.xlsx-Sheet1-Genes
Genes (236): RAB29, BMAL2, GPM6A, ASPN, RUNX1T1, TAGLN2, SLC22A4, ADAMTSL4, NR1D1, FOCAD, MYD88, MTHFD1L, SH3KBP1, CRIM1, ISLR2, TNC, ACKR3, ATP1B3, PHKG2, CHRDL2, TNFRSF12A, ST8SIA1, PLAT, SUFU, CCND1, OSBPL3, P4HA3, ITGA5, RIMBP2, ENDOD1, FDFT1, TOB2, RAI14, PLXNA2, DENND2B, SNX7, SNX18, SPECC1, ITGA3, PLBD2, OSBPL1A, TNFRSF19, CDC50B, ARSI, GLRB, KIAA0040, TTC9, EZR, LUM, AMIGO1, C11orf24, TESK2, MPPED1, COL27A1, CCNE1, SYTL4, CYTL1, ADTRP, IQCE, ACSF2, SLC13A3, CFH, WNK4, HTR2A, RAB3IP, TFPI2, THY1, MORN4, ITPRID2, OSTF1, PDE8B, SURF4, SLC7A5, PSMD1, EVL, GLI2, AQP6, CRTC3, ITGB4, CBX7, NLGN1, CHRD, ITGB5, PLAUR, TRAFD1, HMMR, L3MBTL4, PDE3B, XKR8, BZW2, SUSD1, C22orf39, TNFSF13, BBS12, ZNF385B, SRGAP1, ADCYAP1R1, SDC2, TMEM100, DGKI, PRKAR2B, CYP8B1, CARS1, MGP, C1QTNF3, BTN3A1, PTPRK, ELMO1, EML1, FIBIN, GDF6, EGLN3, ARHGEF16, IFIH1, MAPKAPK3, HINT3, FHDC1, THRA, SERPINA3, RAB40B, CD63, PITPNM3, COL9A1, TMEM154, TNS3, PKN3, RGS4, TIMMDC1, FZD10, IRS1, DDIT4, COBL, CDS1, CBX8, PRKX, TUB, SLC35E4, POMT2, TMED4, SCARA3, OSBPL6, UQCRC1, TPBG, FZD1, GHR, CISD2, WNT9A, DLG3, SACK1G, GID8, SRPRB, MANF, BMPR1B, RTN4, PLCD3, IGFBP1, DNER, RHNO1, SERTAD4, NINJ1, FAT3, POPDC1, DSTN, GPT2, SNAI2, NFYC, ARHGEF17, SEC61A1, KDELR2, SYBU, ADD1, SCN4B, ACOT7, C3orf52, TPP1, BMP6, WNT5B, TGFBR3, SRRM1, TPD52L1, PREP, TIMELESS, RRAGA, MTSS2, MKNK2, RASA3, PDZD2, ZFP64, DCLK1, COLEC12, KREMEN1, SPATA6, DCAKD, ARSB, SPRED2, SLC50A1, ALDH1L1, HSD3B7, TMED2, PDGFA, TBC1D20, DIAPH3, TGFBI, TRIB2, EPHB4, PON2, ZNF469, DKK3, SPINT1, HM13, PCDHB4, RPS6KA5, GDE1, IGDCC4, SMOC1, S100A10, TFDP2, LURAP1L, C1orf198, SMAD3, PRKACA, S100A4, EPS8, GSE1, SH3BP4, SPTSSB, TMEM25, NTF3, ATG9A, CSGALNACT1, POLR2L, FMN1, NMI, PRKACB, EOLA1, CEP55
